Source: Rummagene, which extracts columns of genes from supplementary tables. Genes are given as human symbols even where the study used another organism, and not in the table's order.

Genes (2421): AARD AARS1 ABAT ABCA1 ABCA2 ABCA5 ABCA7 ABCA8 ABCC3 ABCC5 ABHD14B ABHD17C ABHD4 ABHD8 ABTB1 ABTB2 ACACB ACADS ACADSB ACAN ACBD4 ACCS ACER2 ACKR3 ACOT1 ACOT2 ACSF2 ACSS3 ACTA2 ACTBL2 ACTC1 ACTMAP ACTN1 ACVR2A ACVRL1 ADA ADAM10 ADAM12 ADAM33 ADAMTS10 ADAMTS13 ADAMTS2 ADAMTS5 ADAMTS7 ADAMTSL4 ADAMTSL5 ADARB1 ADCY3 ADCY4 ADCY6 ADCY9 ADGRA2 ADGRD1 ADGRL1 ADHFE1 ADM ADM2 ADORA1 ADRA2C AEBP1 AFAP1 AFF1 AFF3 AGBL5 AGO4 AGRN AGT AHCYL1 AHRR AJUBA AK4 AK8 AKAP6 AKNA AKT3 ALDH1B1 ALDH1L2 ALDH2 ALDH3B1 ALDH4A1 ALDH5A1 ALDH6A1 ALDH9A1 ALDOC ALKBH7 ALPK1 ALPK2 ALS2CL AMER1 AMFR AMIGO2 AMOTL2 AMT AMZ1 ANAPC16 ANGPTL2 ANK2 ANK3 ANKAR ANKRA2 ANKRD1 ANKRD10 ANKRD13A ANKRD24 ANKRD30B ANKRD33B ANKRD37 ANKRD6 ANKRD65 ANKZF1 ANOS1 ANTXR1 ANXA5 AOPEP APBB1 APBB1IP APBB2 APBB3 APLF APLP1 APOE APOL1 APOL6 AQP3 AR ARAP1 ARAP3 ARB2A ARFGEF3 ARHGAP1 ARHGAP23 ARHGAP27 ARHGAP28 ARHGAP31 ARHGAP32 ARHGAP4 ARHGAP5 ARHGEF10L ARHGEF17 ARHGEF19 ARHGEF2 ARHGEF25 ARHGEF28 ARHGEF35 ARHGEF37 ARHGEF4 ARHGEF5 ARHGEF6 ARID2 ARID5A ARID5B ARL14EP ARL17A ARL2 ARL4D ARMC9 ARMH4 ARNT ARNT2 ARSA ARSD ARSG ARVCF ASAH1 ASAP3 ASB13 ASB5 ASIC3 ASMTL ASNS ASPHD2 ASPRV1 ASXL1 ATF2 ATF3 ATF4 ATF6B ATG13 ATG14 ATG9A ATOH8 ATOSA ATP10A ATP10D ATP1A2 ATP1A3 ATP5F1E ATP7B ATP8B1 ATP8B2 ATP9A ATP9B ATRAID ATRN ATXN1 ATXN3 AUH AVIL AVPI1 AZI2 B3GALT4 B3GNT8 B3GNT9 B4GALT1 B4GALT5 BACE1 BACE2 BACH1 BACH2 BAHCC1 BAMBI BBC3 BBS1 BCAM BCAS3 BCKDHA BCL2L11 BCL3 BCL6 BCL9L BEND5 BEND7 BEST1 BEX4 BGN BHLHE41 BICC1 BICRAL BKGD BLTP1 BLTP3A BMP1 BNIP3L BOK BPI BRD3 BRINP1 BRWD1 BSDC1 BSN BST1 BTBD19 BTBD8 BTD BTG2 C14orf132 C16orf86 C17orf100 C17orf107 C1QTNF1 C1QTNF6 C1R C1RL C1S C1orf198 C2 C20orf96 C21orf91 C3 C5AR2 C6orf132 C6orf89 C8orf34 C8orf58 CA11 CABCOCO1 CABLES1 CACFD1 CACHD1 CACNA1C CACNA1G CACNA1H CACNB4 CALCOCO1 CALCOCO2 CALCRL CALD1 CALHM2 CAND2 CAPN3 CAPS CARF CARS1 CASKIN2 CASTOR2 CBFA2T2 CBLB CBLN3 CBS CBX7 CCDC102A CCDC120 CCDC136 CCDC144A CCDC146 CCDC148 CCDC154 CCDC183 CCDC190 CCDC28A CCDC40 CCDC69 CCDC74A CCDC74B CCDC80 CCDC81 CCL13 CCN1 CCN2 CCN4 CCN5 CCNB1IP1 CCNG2 CCNL1 CCNL2 CCPG1 CCS CCT6B CD36 CD81 CD99L2 CDADC1 CDC14B CDC42EP1 CDC42EP3 CDC42EP5 CDC50B CDH11 CDH18 CDH2 CDIP1 CDK15 CDK18 CDK19 CDKL5 CDKN1A CDKN1B CDKN1C CDON CEACAM19 CEBPA CEBPB CEBPD CEBPG CELF6 CELSR2 CELSR3 CEMIP CEP126 CEP162 CEP68 CEP95 CERCAM CFAP410 CFAP57 CFAP69 CFB CFD CFH CFI CFL2 CFLAR CHAC1 CHD6 CHDH CHI3L1 CHPF CHRM1 CHRNE CHST14 CHSY3 CIB2 CILP2 CIMAP1B CIRBP CITED2 CLCA2 CLCN4 CLCN6 CLCN7 CLDN1 CLDN23 CLEC2D CLEC3B CLHC1 CLIC3 CLIP3 CLIP4 CLK1 CLK4 CLSTN1 CLSTN3 CLTCL1 CMTM3 CMTM4 CMYA5 CNN1 CNN2 CNN3 CNNM2 CNNM3 CNOT8 CNST CNTN3 COBLL1 COL11A1 COL12A1 COL14A1 COL16A1 COL1A1 COL1A2 COL3A1 COL4A1 COL4A2 COL4A3 COL4A4 COL5A1 COL5A2 COL8A2 COL9A2 COL9A3 COLQ COMP COMT COPZ2 COQ8A CORO2A CORO6 COXFA4L2 CPA1 CPA4 CPD CPE CPQ CPZ CRBN CREB3L1 CREB3L4 CREBBP CREBRF CREG1 CRIM1 CRIP1 CRISPLD2 CRTC3 CRY2 CRYAB CSDC2 CSF1 CSF2RB CSNK1G3 CSRP2 CST6 CSTA CSTPP1 CTAGE8 CTDSP1 CTDSP2 CTF1 CTIF CTNS CTSA CTSD CTSF CTSH CTSO CUL7 CUX1 CXCL12 CXCL16 CXXC5 CYB561A3 CYB5D2 CYB5R3 CYBRD1 CYGB CYP11A1 CYP1B1 CYP27A1 CYP2E1 CYP2U1 CYP7B1 CYS1 CYTH2 CYTH3 CYTL1 D2HGDH DAAM2 DAB2 DACT1 DACT3 DAPK1 DAZAP2 DBP DBT DCAF11 DCAF12 DCAF4 DCAF5 DCAKD DCLK2 DCN DCUN1D4 DCXR DDAH1 DDAH2 DDB1 DDIT3 DDIT4 DDIT4L DDR1 DDR2 DDX17 DELE1 DENND10 DENND2B DENND2D DENND6B DEPP1 DEPTOR DGKD DGKI DHCR7 DHRS12 DHRS3 DHX40 DHX58 DIP2C DIPK1A DIRAS1 DIS3L DIXDC1 DKK3 DLC1 DLX5 DMD DMGDH DMKN DMPK DMTN DNAH1 DNAJB2 DNAJB5 DNAJC18 DNAJC4 DNAL4 DNASE2 DNHD1 DNMT3A DOCK1 DOK1 DOK6 DOP1A DPH1 DPP7 DPYSL2 DPYSL3 DPYSL4 DRAM1 DRAM2 DSE DSP DSTN DSTYK DTWD1 DTX3 DTX4 DUSP16 DUSP2 DUSP8 DVL2 DVL3 DYM DYNC2H1 DYRK1A DYRK1B DYSF DZIP1L DZIP3 EAPP EBF1 ECH1 ECHDC2 ECHDC3 ECI1 ECM2 EDIL3 EEF1A1 EEF2 EEIG1 EEPD1 EFCAB6 EFEMP1 EFEMP2 EFHC1 EFHD1 EFNA3 EFNB3 EFS EHBP1 EIF3F EIF4A2 EIF4B EIF4EBP3 ELAPOR1 ELAPOR2 ELF2 ELL2 ELN ELOVL3 ELP2 EMILIN1 EML3 EMX2 ENAH ENC1 ENGASE ENHO ENO3 ENO4 ENPP2 EOGT EPAS1 EPB41 EPB41L1 EPC2 EPDR1 EPHA5 EPHB3 EPHB4 EPHX1 EPS8L2 EPSTI1 ERAP1 ERBB2 ERBB3 ERBIN ERCC6 ERGIC3 ERI3 ERMAP ERV3-1 ESPNL ETNK2 ETV6 ETV7 EVC EVC2 EVL EXT1 EXT2 EXTL1 EYA2 EYA4 EZH1 F3 F8 FAAH FADS1 FADS2 FADS3 FAHD2B FAIM2 FAM110B FAM117A FAM131B FAM135A FAM13B FAM13C FAM171A2 FAM171B FAM193B FAM20A FAM228B FAM234A FAM53C FAM89A FANK1 FAP FARP1 FAT1 FAT4 FAXDC2 FBLL1 FBLN1 FBLN2 FBLN5 FBLN7 FBN1 FBXL2 FBXL20 FBXL4 FBXL7 FBXO10 FBXO2 FBXO21 FBXO25 FBXO32 FBXO41 FBXO42 FBXO44 FBXO6 FBXW11 FBXW4 FCGRT FER1L5 FERMT2 FES FGF11 FGF2 FGF7 FGFR2 FGFRL1 FHDC1 FHIP2B FHL1 FHL2 FHL3 FILIP1L FKBP8 FKBP9 FLCN FLG FLNA FLNB FLRT1 FMNL1 FMO2 FMO4 FMO5 FMOD FN1 FNBP1L FNDC1 FNIP1 FNIP2 FOSL2 FOXC1 FOXK1 FOXN3 FOXO1 FOXO3 FOXO4 FRMD6 FRMD7 FRMPD3 FRS2 FRY FSCN2 FST FSTL1 FTH1 FTL FTO FUCA1 FYRD1 FZD2 FZD3 FZD4 FZD5 FZD6 FZD7 G0S2 GAA GAB1 GAB2 GAB4 GABARAP GABARAPL1 GABBR1 GABRA5 GABRB3 GABRE GADD45A GADD45B GALC GALNT1 GALNT16 GALNT2 GAREM1 GARRE1 GAS1 GAS6 GAS7 GATA6 GBA1 GBGT1 GBP1 GBP2 GCNT1 GCNT4 GDF15 GDF5 GDPD5 GEMIN8 GFRA1 GGACT GGT1 GGT5 GGT7 GHR GID4 GIGYF1 GINM1 GJA1 GJC2 GJD3 GLB1 GLB1L GLG1 GLIPR2 GLIS2 GLS GLUL GMPR2 GNA14 GNAI1 GNG7 GNMT GNPTAB GNPTG GNS GOLGA8A GOLGA8B GOLGA8N GOLGB1 GOPC GPC1 GPC4 GPC6 GPCPD1 GPLD1 GPNMB GPR135 GPR146 GPR153 GPR173 GPR176 GPR35 GPRASP1 GPRC5B GPRC5C GPT2 GPX4 GPX7 GRAMD1A GRAMD2B GREM1 GREM2 GRIK2 GRIN3A GRM1 GRN GSDMB GSDMD GSDME GSE1 GSN GSTM2 GSTM3 GSTZ1 GTF2I GTF2IRD1 GTF2IRD2 GTF2IRD2B GTPBP2 GUCY1A2 GXYLT2 GYG2 H1-10 H1-2 H2AC6 H2BC21 H3C4 H6PD HAPLN1 HAPLN3 HAS3 HAUS7 HBP1 HCFC1R1 HCN2 HCN3 HDAC11 HDAC5 HDAC6 HDAC7 HDAC9 HEATR5A HECA HECTD2 HEG1 HEPH HERPUD1 HERPUD2 HES4 HES6 HEXA HEXD HHIPL1 HIP1 HIP1R HIPK3 HIVEP1 HLA-A HLA-B HLA-C HLA-E HMG20A HMG20B HMGCL HMGCS1 HNMT HNRNPA0 HOGA1 HOXA10 HOXA3 HOXC4 HOXC9 HOXD3 HOXD4 HPS1 HPS4 HPS5 HR HRCT1 HS1BP3 HS6ST1 HSBP1L1 HSD11B1 HSD11B1L HSD17B6 HSF2BP HSF4 HSPA2 HSPB1 HSPB2 HSPB7 HSPBAP1 HSPG2 HTR2A HTRA1 HVCN1 HYDIN HYKK IARS1 ICA1L ICAM1 ID3 IDH2 IDUA IER5L IFI16 IFI35 IFI6 IFIT1 IFITM1 IFITM10 IFITM3 IFRD1 IFT140 IFT20 IFT70A IFT80 IGBP1 IGDCC4 IGF1 IGF1R IGF2 IGFBP2 IGFBP4 IGFBP7 IGSF10 IGSF23 IGSF8 IL11RA IL13RA1 IL15 IL16 IL18BP IL1R1 IL1RAP IL26 IL34 IMPA2 IMPACT INAFM1 ING4 INHBB INHBE INMT INPP5B INPP5K INSIG1 INSIG2 INSR INSRR INSYN1 INTS6L INTU IQCN IQSEC1 IRAG1 IRF2BP2 IRF6 IRF7 IRF9 IRS2 ISCU ISLR IST1 ISYNA1 ITGA1 ITGA11 ITGA7 ITGA8 ITGAV ITGB1BP2 ITGB2 ITGB8 ITGBL1 ITIH4 ITM2B ITM2C IVD JADE1 JAG2 JAK1 JAM2 JAM3 JDP2 JHY JMY JPH2 JUND JUP KANSL1 KANSL1L KANSL3 KAT8 KATNAL2 KAZALD1 KAZN KCNAB1 KCNAB2 KCNB1 KCND2 KCND3 KCNE4 KCNH1 KCNIP3 KCNJ8 KCNJ9 KCNK15 KCNK6 KCNT2 KCTD11 KCTD15 KCTD20 KCTD7 KDM3A KDM4A KDM4B KDM5A KDM5B KDM6B KDM7A KIAA1614 KIAA1755 KIAA1958 KIDINS220 KIF26B KIF27 KIFC2 KIRREL1 KIRREL3 KIT KIZ KL KLC4 KLF11 KLF15 KLF2 KLF5 KLF7 KLF9 KLHDC2 KLHDC3 KLHDC7B KLHDC8B KLHDC9 KLHL13 KLHL22 KLHL24 KLHL36 KLHL5 KMT5B KRABD3 KREMEN1 KRT16 KRT17 KRT18 KRT23 KRT7 KRT8 KRT80 KRT86 KRTAP1-5 KSR1 L3MBTL1 LAGE3 LAMA2 LAMA5 LAMB2 LAMP1 LAMP5 LANCL1 LAPTM4A LARGE1 LAT LATS2 LAYN LBH LCA5 LCAT LCNL1 LDB1 LDB2 LDB3 LDHD LDLR LDLRAD2 LDLRAD4 LDLRAP1 LENG8 LEP LEPR LEPROT LETMD1 LFNG LGALS3BP LGMN LGR5 LHPP LIMA1 LIMCH1 LIMD2 LIMK2 LIMS2 LINGO1 LIPC LITAF LLGL1 LMBRD1 LMCD1 LMF1 LMNTD2 LMO4 LMO7 LMOD1 LONRF2 LOX LOXL2 LOXL3 LOXL4 LPCAT3 LPIN3 LPP LRATD1 LRATD2 LRIG3 LRP1 LRP2BP LRP3 LRP4 LRP5 LRPAP1 LRRC2 LRRC27 LRRC32 LRRC37A3 LRRC43 LRRC75B LRRC8E LRRN4CL LRSAM1 LSAMP LSP1 LSS LTBP2 LTBP3 LTBP4 LTC4S LTF LUM LURAP1L LY6E LYNX1 LYPD5 LYPD6B LYST LZTFL1 MACC1 MAF MAGI1 MAGI2 MALT1 MAMDC2 MAN1C1 MAN2B2 MAN2C1 MAP1LC3A MAP1LC3B MAP2K5 MAP3K1 MAP3K12 MAP3K14 MAP3K2 MAP3K7CL MAP3K8 MAP6 MAPK11 MAPK8 MARCHF6 MARCHF8 MARCHF9 MARCKS MARF1 MASP1 MAST3 MATCAP2 MAU2 MBD4 MBNL2 MBP MBTD1 MBTPS1 MDGA1 MDH1B MDK ME1 MED12 MED13 MED28 MEF2D MEGF6 MEGF8 MEIS3 MELTF MEST METRN METRNL MEX3B MEX3D MFAP3L MFAP4 MFAP5 MFF MFGE8 MGAM MGARP MGAT1 MGP MGST2 MIB2 MICAL3 MICU1 MID1 MID2 MIDEAS MIMS2 MITF MKNK2 MKRN1 MKX MLLT1 MLLT6 MMAB MME MMP11 MMP15 MMP19 MMP2 MMP24 MMUT MN1 MOCOS MOCS1 MON2 MOSPD2 MPDZ MR1 MRAS MRC2 MROH1 MSC MSMO1 MSRB1 MSRB2 MSRB3 MST1 MTA3 MTARC1 MTARC2 MTHFD1L MTHFD2 MTHFR MTMR3 MTRFR MTSS2 MTURN MUC1 MVB12B MX1 MXD4 MXI1 MXRA5 MXRA7 MXRA8 MYCBP2 MYCBPAP MYH10 MYH3 MYH9 MYL5 MYL9 MYLIP MYO15A MYO15B MYO1B MYO1D MYO1E MYOCD MYOM1 MYORG MZF1 N4BP2 N4BP2L1 N4BP2L2 NAALADL1 NACAD NACC2 NAGLU NAGPA NALCN NANOS1 NATD1 NBEAL1 NBPF12 NBR1 NCK2 NCOA1 NCOA2 NCOA7 NCSTN NDNF NDRG4 NEDD9 NEIL1 NEK10 NEK6 NEK7 NEK8 NEK9 NENF NEO1 NEXN NFASC NFATC1 NFATC4 NFE2 NFE2L2 NFIB NFIL3 NFIX NFKBIL1 NFYB NGF NHERF1 NHLRC3 NIBAN1 NICN1 NID1 NINJ1 NINL NIPAL2 NIPSNAP3B NISCH NLGN2 NLGN4X NLRP10 NLRX1 NNMT NOG NOL4L NOP53 NOXA1 NPAS1 NPC2 NPIPA1 NPR2 NPR3 NPTXR NR1H3 NR2C2 NR4A3 NRCAM NREP NRP2 NRSN2 NRXN3 NSMF NT5C2 NTNG2 NUAK1 NUAK2 NUCB1 NUDT17 NUDT18 NUMA1 NUMBL NUPR1 NXN NXNL2 NXPH3 NYNRIN OBSCN OBSL1 OGA OGT OLFML2B OLFML3 OMD OPLAH OPRL1 OPTN ORAI3 ORMDL3 OS9 OSBPL1A OSBPL5 OSBPL7 OSBPL9 OSER1 OSMR OTUD1 OXR1 OXTR P2RX4 P2RX6 P4HTM PABPC4L PACS1 PACSIN3 PADI2 PALLD PALM PAM PAN2 PANX1 PAPLN PAPPA PAQR7 PARD3B PARP11 PARP16 PARP6 PARVA PATJ PATZ1 PAWR PBLD PBX1 PBXIP1 PCDH1 PCDH18 PCDHA3 PCDHB10 PCDHB11 PCDHB12 PCDHB14 PCDHB15 PCDHB2 PCDHB3 PCDHB4 PCDHB5 PCDHB8 PCDHB9 PCDHGA1 PCDHGA2 PCDHGA5 PCDHGB1 PCDHGB2 PCDHGB7 PCED1B PCGF5 PCIF1 PCK2 PCMTD1 PCMTD2 PCNX2 PCSK4 PCSK6 PCSK9 PCYOX1 PDCD4 PDE11A PDE1A PDE1C PDE4A PDE4DIP PDE5A PDGFA PDGFD PDGFRB PDIA5 PDK2 PDLIM2 PDLIM5 PDLIM7 PDZD4 PEAK1 PEAR1 PEDS1 PELI3 PEX11G PEX5 PFKFB2 PGAP3 PGAP4 PGGHG PGM1 PGRMC2 PHF10 PHF20 PHF3 PHGDH PHKA2 PHKG1 PHLDA3 PHLDB2 PHPT1 PHYKPL PI16 PIANP PID1 PIEZO2 PIGS PIGV PIGZ PIK3C3 PIK3CD PIK3IP1 PIM1 PINK1 PJVK PKD1 PKD2 PKDCC PKIG PKP4 PLA2G4C PLA2G6 PLAAT3 PLAC9 PLAG1 PLBD2 PLCB4 PLCD1 PLD1 PLD3 PLEKHA6 PLEKHF1 PLEKHG2 PLEKHM1 PLEKHM2 PLEKHM3 PLEKHO1 PLK2 PLPP1 PLPP3 PLSCR4 PLTP PLXDC2 PLXNA3 PLXNB1 PLXNB2 PLXND1 PM20D2 PMEPA1 PMP22 PNISR PNMA2 PNPLA2 PNPLA7 PNRC1 PODN PODNL1 PODXL2 POFUT2 POFUT4 POGZ POLL POLR2J3 POSTN POU2F1 POU6F1 PPARA PPDPF PPFIA1 PPFIA4 PPFIBP2 PPIC PPM1A PPM1H PPM1M PPOX PPP1R12B PPP1R13B PPP1R13L PPP1R14A PPP1R3B PPP1R3C PPP1R3E PRAG1 PRCP PRDM16 PRDM5 PRDM6 PRELID3A PRELP PRKAB2 PRKCE PRKCI PRKD1 PRKG1 PRMT2 PROS1 PRPF40B PRPH2 PRPS1 PRR15 PRR16 PRR5L PRRC2B PRRT2 PRSS12 PRSS23 PRSS27 PRTG PRUNE1 PRUNE2 PRX PSAP PSAT1 PSD2 PSG1 PSG2 PSG5 PSORS1C1 PTER PTGDS PTGFRN PTGIS PTK2B PTK7 PTPN21 PTPRF PTPRG PTPRK PTPRM PTTG1IP PTX3 PUM1 PXDC1 PXDN PXK PXYLP1 PYCR1 PYGL PYGM PYGO1 PYROXD2 QKI QPRT RAB11B RAB11FIP1 RAB11FIP2 RAB11FIP3 RAB20 RAB23 RAB27A RAB30 RAB32 RAB33A RAB39B RAB3IL1 RAB40B RAB5B RABAC1 RABGAP1 RABL2A RAD1 RAI1 RALGDS RAMP1 RANBP17 RANBP9 RAPGEF4 RAPH1 RARA RARRES2 RASGRP1 RASL10B RASL11A RASSF2 RASSF4 RASSF7 RAVER2 RB1CC1 RBAK RBL2 RBM39 RBM43 RBMS3 RCAN1 RCAN2 RCBTB2 RCOR2 RCOR3 RDH10 RECK RECQL5 RETREG1 REV3L RFLNB RFX2 RGL3 RGMA RGN RGS11 RGS18 RHBDD3 RHOB RHOBTB1 RHOBTB3 RHOD RHOQ RHOU RIC1 RIMKLB RIMS3 RIMS4 RLF RMND5A RNASE4 RNASET2 RNF103 RNF122 RNF13 RNF130 RNF141 RNF144B RNF146 RNF150 RNF180 RNF185 RNF19A RNF207 RNF212 RNF216 RNF217 RNF38 RNF41 RNF44 RNMT ROM1 ROR1 ROR2 ROS1 RPL13A RPS6KA2 RRAD RRAGB RSL24D1 RSPO3 RSRP1 RTN2 RUBCNL RUFY3 RUNX1 RUNX1T1 RUNX2 RUSC2 RXRA RXRB S100PBP SALL2 SALL4 SAMD11 SAMD12 SAMD4A SAMTOR SAP30L SARDH SARM1 SASH1 SAT1 SAT2 SATB1 SAV1 SBNO2 SBSPON SCAF11 SCAMP5 SCAPER SCARB1 SCARF2 SCD SCD5 SCG2 SCN3A SCNN1D SCPEP1 SCRG1 SCUBE1 SCX SDC2 SDC3 SEC31B SEL1L3 SELENBP1 SELENOM SELPLG SEMA3B SEMA3C SEMA4G SEMA6B SEMA6C SEPSECS SEPTIN11 SEPTIN4 SERAC1 SERF2 SERPINA3 SERPINB9 SERPINF1 SERPING1 SERPINH1 SESN1 SESN2 SESN3 SETBP1 SETMAR SEZ6L2 SFRP2 SFRP4 SGCE SGMS1 SGSH SGSM2 SH2B1 SH2D4A SH3BGRL SH3BGRL2 SH3BP4 SH3BP5 SH3PXD2A SH3YL1 SHF SHFL SHISA4 SHOX SHPRH SIAE SIAH1 SIAH2 SIDT2 SIM2 SIPA1L1 SIRAL2 SIX1 SIX5 SKI SKIL SLC12A4 SLC12A7 SLC12A8 SLC15A3 SLC16A13 SLC16A5 SLC1A4 SLC1A5 SLC22A15 SLC22A17 SLC22A3 SLC22A5 SLC23A2 SLC24A1 SLC25A23 SLC25A27 SLC25A37 SLC25A6 SLC27A1 SLC27A3 SLC29A2 SLC29A3 SLC29A4 SLC2A1 SLC2A10 SLC2A11 SLC2A12 SLC2A9 SLC30A1 SLC30A3 SLC35E2B SLC38A1 SLC38A10 SLC38A2 SLC38A3 SLC38A4 SLC39A10 SLC3A2 SLC40A1 SLC41A1 SLC41A3 SLC43A1 SLC43A2 SLC44A2 SLC46A3 SLC49A4 SLC4A3 SLC4A7 SLC67A1 SLC6A16 SLC6A6 SLC6A8 SLC6A9 SLC7A11 SLC7A14 SLC7A5 SLC8B1 SLFN12 SLIT3 SLITRK6 SLU7 SMAD1 SMAD3 SMAD9 SMARCD3 SMCO4 SMG6 SMIM10L2B SMIM43 SMO SMOC1 SMPD1 SNAI1 SNAI2 SNCAIP SNED1 SNN SNTA1 SNX18 SNX19 SNX25 SNX33 SNX9 SOD2 SORBS2 SORBS3 SORT1 SOS2 SOWAHC SOWAHD SOX18 SOX4 SOX6 SPAAR SPAG16 SPAG17 SPARC SPATA18 SPATA20 SPECC1 SPEF2 SPEG SPIDR SPIN3 SPINT2 SPMIP4 SPON2 SPOP SPPL2B SPSB3 SQSTM1 SRC SREBF1 SREBF2 SRRM3 SSBP2 SSC5D SSH1 SSH3 SSPN STARD10 STARD5 STAT1 STAT2 STAT3 STAT4 STAT5A STC2 STK32C STK36 STK38 STK38L STOM STON1 STS STX17 STX3 STX7 STXBP5 SULF1 SULF2 SUMF1 SURF1 SUSD2 SUSD5 SUSD6 SV2A SVEP1 SYBU SYDE2 SYNC SYNE1 SYNGR1 SYNGR2 SYNM SYNPO2 SYT12 TAFA5 TAGLN TAMALIN TANC1 TBC1D12 TBC1D16 TBC1D17 TBC1D2 TBC1D20 TBC1D22B TBC1D2B TBC1D32 TBCEL TBCK TBL1XR1 TCAF1 TCEA2 TCEA3 TCF7L1 TCF7L2 TCP11L2 TCTN1 TEAD2 TENM2 TENM3 TENT5B TEP1 TES TESK2 TET1 TET3 TFDP2 TGFB1I1 TGFB2 TGFBI TGFBR1 TGIF2 THADA THBS1 THBS2 THBS3 THEMIS THNSL2 THRA THRB TIAM2 TIGD2 TIGD7 TIMP2 TINAGL1 TKFC TLCD2 TLCD5 TLE4 TM4SF20 TM6SF2 TM7SF2 TM9SF4 TMCC1 TMEM119 TMEM121 TMEM123 TMEM130 TMEM132A TMEM140 TMEM143 TMEM14C TMEM154 TMEM178A TMEM178B TMEM192 TMEM198 TMEM200B TMEM204 TMEM217 TMEM225B TMEM231 TMEM237 TMEM240 TMEM25 TMEM253 TMEM254 TMEM26 TMEM268 TMEM42 TMEM43 TMEM45A TMEM47 TMEM59 TMEM59L TMEM80 TMEM8B TMEM94 TMEM98 TMTC4 TNFAIP1 TNFAIP8 TNFRSF10C TNFRSF11B TNFRSF14 TNFSF12 TNIP1 TNRC18 TNS1 TNS3 TNXB TOM1 TP53 TP53I11 TP53INP1 TP53INP2 TPCN1 TPD52L1 TPM1 TPM2 TPP1 TPRA1 TPST1 TPST2 TPT1 TRABD2B TRAF5 TRAM1 TRAM2 TRANK1 TRAPPC6A TREX2 TRIB3 TRIM2 TRIM22 TRIM29 TRIM38 TRIM4 TRIM56 TRIM59 TRIM62 TRIM66 TRIO TRMT9B TRO TRPC1 TRPC4 TRPC6 TRPM7 TRPV4 TSC1 TSC22D2 TSC22D3 TSHR TSNARE1 TSNAXIP1 TSPAN11 TSPAN15 TSPAN18 TSPAN2 TSPAN9 TSPOAP1 TSPYL4 TSTD2 TTBK2 TTC12 TTC21A TTC21B TTC28 TTC3 TTC39C TTC7A TTLL1 TTLL3 TUB TUBE1 TUFT1 TXK TXNDC16 TXNIP TXNRD1 TXNRD3 U2AF1L4 UBA7 UBE2B UBE2H UBE2QL1 UBE3B UBN2 UBTD2 UGCG ULBP1 ULK1 ULK2 UNC5B UNC5C UNC93B1 USP11 USP22 USP28 USP30 USP35 USP40 USP49 USP53 USP9X UST VCAM1 VCAN VDR VGLL3 VGLL4 VIT VMAC VPS13A VPS13B VPS13C VPS39 VPS41 VPS51 VSIR VSTM2L VSTM4 VTN VWA1 VWA5A VWCE VXN WARS1 WBP2 WDR13 WDR19 WDR27 WDR31 WDR45 WDR48 WDR59 WDSUB1 WDTC1 WFS1 WHR1 WIPI1 WNT3 WSB1 WTIP WWC2 WWP2 XAF1 XPC XPOT XRN1 YARS1 YPEL2 YPEL3 YPEL4 YPEL5 ZBED1 ZBED11 ZBED3 ZBTB1 ZBTB10 ZBTB21 ZBTB22 ZBTB25 ZBTB26 ZBTB38 ZBTB44 ZBTB8A ZC3H6 ZCCHC14 ZDBF2 ZDHHC1 ZDHHC17 ZER1 ZFAND3 ZFAND5 ZFC3H1 ZFHX3 ZFHX4 ZFP2 ZFP28 ZFP36L1 ZFP90 ZFTRAF1 ZFX ZFYVE1 ZFYVE26 ZHX2 ZKSCAN1 ZKSCAN8 ZMAT3 ZMYM2 ZMYM5 ZMYND15 ZNF10 ZNF106 ZNF117 ZNF12 ZNF135 ZNF16 ZNF160 ZNF169 ZNF181 ZNF19 ZNF217 ZNF224 ZNF23 ZNF248 ZNF263 ZNF275 ZNF277 ZNF281 ZNF292 ZNF302 ZNF311 ZNF32 ZNF322 ZNF334 ZNF337 ZNF33A ZNF33B ZNF345 ZNF350 ZNF358 ZNF362 ZNF395 ZNF396 ZNF397 ZNF404 ZNF419 ZNF423 ZNF425 ZNF426 ZNF436 ZNF454 ZNF469 ZNF471 ZNF493 ZNF496 ZNF503 ZNF514 ZNF516 ZNF517 ZNF528 ZNF529 ZNF532 ZNF546 ZNF548 ZNF554 ZNF555 ZNF558 ZNF572 ZNF579 ZNF581 ZNF585B ZNF594 ZNF606 ZNF610 ZNF621 ZNF627 ZNF641 ZNF662 ZNF665 ZNF667 ZNF674 ZNF70 ZNF704 ZNF740 ZNF763 ZNF766 ZNF773 ZNF827 ZNF836 ZNF843 ZNF844 ZNF846 ZNF862 ZNRF1 ZNRF2 ZRANB1 ZSCAN18 ZSCAN2 ZSCAN25 ZSWIM4
Column: 12864_2024_10861_MOESM2_ESM.xlsx-Table_S2-Unnamed_2

Paper: PMC11476831 (part 2 of 2)
